Paper: PMC4598763
Source: Rummagene, which extracts columns of genes from supplementary tables. Genes are given as human symbols even where the study used another organism, and not in the table's order.

Column: biomolecules-05-01540.nxml--Library_Name
Caption: vector (Figure 1A). The diversity (independent clone numbers) of each library is shown in **Table 1**  Diversity of each PNA libraryC1C2C3C4C5C6D1D2D3D4C&DTotal
Genes (7): C2, C3, C4A, C5, C6, DIO2, DIO3
